Paper: PMC7786283
Source: Rummagene, which extracts columns of genes from supplementary tables. Genes are given as human symbols even where the study used another organism, and not in the table's order.

Column: fonc-10-580345.nxml--Gene
Caption: However, the link between these TNBC patients and pregnancy was not been found (113). **Table 2**  Genes reported to having unique pattern of expression in triple-negative breast cancers (TNBC) patients and their associated functionsCTSSCXCL1CXCL12ELNERBB2/HER2ESR1FBN1IL1AIL8MMP12RANKLPD-1SrcTGF-β3THBS1TIMP2
Genes (10): CTSS, CXCL1, CXCL12, CXCL8, ELN, FBN1, IL1A, MMP12, THBS1, TIMP2
